Paper: PMC8991589
Source: Rummagene, which extracts columns of genes from supplementary tables. Genes are given as human symbols even where the study used another organism, and not in the table's order.

Column: 12885_2022_9425_MOESM1_ESM.docx-2-Gene
Caption: by reviewing association studies or meta-analyses. Due to budget limitations and the“diminishing returns” effect [**1**]  Additional file 1: Table S1. Basic information of the first set of SNPs along with the SNP selection results. Table S2. Basic information of the second set of SNPs along with SNP selection results. Table S3. Basic information of the 24 SNPs included for PRSs construction. Table S4. Characteristics of the participants in the SBCGS. Table S5 Comparison between the participants in the SBCCS who were included in the current study with the participants excluded due to unavailability of DNA samples or number of failed SNPs ≥3. Table S6. Predictive performance of the primary PRSs for overall and ER+/ER- breast cancer. Table S7. Sensitivity analysis 1 - predictive performance of the primary PRSs for overall and ER+/ER- breast cancer when samples with missing genotypes were all excluded. Table S8 Sensitivity analysis 2 - predictive performance of the SNP-17 PRSRLR for overall and ER+/ER- breast cancer. Table S9. Indirect comparison with previous PRSs for Chinese women. Fig. S1. Linkage disequilibrium matrix of the first set of SNPs. Fig. S2. Linkage disequilibrium matrix of the second set of SNPs. Fig. S3. Hyperparameters tuning results of the logistic ridge regression model. Fig. S4. The structure of the ANN model used in the current study
Genes (13): BRCA1, COMT, CYP19A1, ESR1, FAS, FASLG, FGFR2, LEP, LEPR, LSP1, PON1, TAB2, TOX3
